Source: Rummagene, which extracts columns of genes from supplementary tables. Genes are given as human symbols even where the study used another organism, and not in the table's order.

Genes (6): ACTB, C3, C3AR1, C5, C5AR1, C5AR2
Column: JIR2020-4832189.nxml--Gene_symbol
Caption: Expression Mastermix (Life Technologies), and 1 μL 20x TaqMan™ Gene Expression Assays (Life Technologies) (**Table 2**)  TaqMan™ Gene Expression AssaysACTBC3C3AR1C5C5AR1C5AR2

Paper: PMC7366218
